Paper: PMC10561395 (part 3 of 4)
Source: Rummagene, which extracts columns of genes from supplementary tables. Genes are given as human symbols even where the study used another organism, and not in the table's order.

Column: Table_3.xlsx-Fibroblasts4_DEG-HGNC_symbol
Caption: expressed in >20% of the cluster, with |logFC| >0.25, and adjusted p-value <0.05 ( **Supplementary Tables 3**)  Click here for additional data file
Genes (439): PEAR1, ISG15, PODN, FGF2, CD302, TAMALIN, TENT5A, CD83, SPARCL1, FBLN5, COCH, FOS, MYADM, FABP4, CLDN1, RARRES2, FOLR1, PRSS23, NFIX, OPCML, LOX, TNFRSF1B, SMPDL3B, CD86, GUCY1B1, CLEC11A, NID2, UBC, SPARC, SELENBP1, HLA-DRB1, CCL14, ECM1, RNF180, MFAP4, LIMS2, CYTH1, BHLHE40, ANGPTL2, TPM2, CXCL12, AQP1, ITIH5, MAP1A, ALDH9A1, IGFBP5, PLPP1, ANKRD28, DDIT4, SPON1, NUPR1, GPR183, ICAM1, ARG1, LAMC1, EDNRB, MIA, HLA-DRA, CREM, IRF1, CXCL8, NTRK2, TYROBP, FCGR3A, SNX10, PCSK1N, CCND2, BMPER, TXN, S100A1, IGFBP6, SSPN, SERPING1, RGS1, PLTP, PRRG4, NECAB1, BGN, THSD1, CGREF1, HLA-DQA1, STK17A, IGFBP4, PTN, GIMAP1, CYBA, UBE2S, C17orf67, DPT, SGK1, FXYD3, ATP1B1, ADGRD1, PSIP1, CRLF2, ADD3, SULT2A1, TACC1, SLC31A1, LAPTM5, F3, IFITM1, EVA1A, LTC4S, IL1A, C1QC, COL3A1, GNG2, PALM2AKAP2, SERTAD1, FAM43A, ARHGDIB, PPIF, MTSS1, USP53, CD9, DHRS4, TIMP2, GAREM1, ADIRF, IL1R1, BCL2A1, FLRT2, PTGS2, PDGFD, NRP1, COL18A1, PECAM1, RND3, GRIFIN, FBXO33, GRB2, BNIP3, SMOC2, APOE, JMJD1C, ZFP36L1, FXYD6, FABP5, NGFR, THBS2, SLAMF7, NFIL3, TFPI2, EBF2, GJA1, OSR2, TPPP3, FSCN1, CHRDL1, SEPTIN11, CHD3, MYOC, MSR1, CLEC3B, TSPO, PDGFA, FXYD5, TSPAN11, UAP1, MGP, DYRK3, IL6, DKK2, SLC25A36, GEM, NFIB, AEBP1, NHERF2, CTSC, LHFPL2, SELENOM, RASL11A, TOB2, THY1, MFAP5, THBS4, CD163, REL, WFDC1, CD59, AKAP12, CPXM1, COL1A1, LARP6, FRZB, ACKR1, KIF1B, LMNA, SPON2, FSTL3, RELL1, HAS2, JAK2, BMP2, JDP2, FMO2, C3, FZD1, PAPSS2, HEY1, CPED1, AQP3, IL6ST, SFRP4, IGF2, RAP2A, SOCS3, CXCL10, WSB1, COX4I2, METRNL, SNAI2, MAFF, ADAMTS1, SPTY2D1, CXCL6, KHDRBS3, TLR2, SMOC1, CD1A, SULT1E1, GFRA2, MX2, CAPG, KLF5, TUBA1B, S100A10, SESN3, RASL12, EFEMP1, IL7R, MED13, CDC40, APP, CTHRC1, PLPP3, GSN, FGF10, ZFAND5, NOCT, ALCAM, RDH10, MRC1, TNFSF9, LIMCH1, LIFR, TNFAIP6, IFIT3, CCN5, EMID1, PAK3, CADM1, NEGR1, CLU, APOD, HSPH1, KLF4, PROCR, TGM3, LTBP4, MT-CYB, B3GNT2, CTSZ, PTX3, CCL3L1, COL4A2, CRLF1, CPM, SERPINB2, UBASH3B, MDK, TIMP1, MFRP, PIK3AP1, RAPGEF2, FOXO3, FCGR2A, LAMB1, CSF1R, CCL2, PCDH17, NR2F2, POSTN, SPI1, COL1A2, IFI6, HS3ST1, INMT, RYBP, CD74, OSMR, B2M, TPM1, TMEFF2, DAAM1, DUSP1, EPHA3, CHST2, CD200, SOD2, ADGB, CTSL, RETREG1, AIF1, GCH1, CD68, SCRG1, FAM111A, PRDX6, SEMA3B, LCP1, MFAP2, CDC26, MSC, SLC16A12, CEBPD, SDC2, OGN, GFPT2, CPZ, ZCCHC24, ADAM22, PLAU, TRAF1, CEBPB, CDH11, CXCR4, CA8, PTCH2, SPTBN1, UBB, PHACTR1, HLA-DQB1, CD36, IL1B, DDX3X, HLA-F, LAMA4, ACTN1, ERRFI1, NPC2, TMEM100, TCEA2, CD53, SLC26A2, ARHGAP42, MRAP, CDC42EP4, ITGA1, IL1RAP, LUM, COXFA4L3, GPX3, PDE4B, IGFBP7, PEBP4, ID2, DBI, GGT5, PDGFRB, LAMA2, STK4, BAMBI, DNAJA1, SRGN, ABCA6, PPL, PDPN, LSP1, IRX3, ZBTB20, LTBP1, SVEP1, ARID5B, RNF121, CRYAB, EZR, COL15A1, NLRP3, OLFML2A, IL10, SEPTIN6, RAMP2, CXCL3, CAV1, IGF1, C2CD4B, NFKBIZ, ZDBF2, APOA1, CD48, CTSS, SERTAD3, PIK3R1, RGS2, ARHGAP5, UACA, SGMS2, CCL5, ZFP36L2, CCL8, HOMER1, SCARA3, FMO1, LPL, MAP1B, CALD1, PTGIS, CCL19, TMEM150C, NT5DC2, TAGLN, PTPRC, CKS2, FCER1G, PLEK, CAMK2N1, PGM5, C1QA, TLE1, SPRY4, HBEGF, TBX3, PID1, ZNF503, ISLR, ABCA9, CYGB, SMARCA1, LIMA1, TSC22D2, IGFBP2, MYH11, AGTR1, KANK2, CLDN11, ACTA2, SULF1

Column: Table_3.xlsx-Fibroblasts5_DEG-HGNC_symbol
Caption: expressed in >20% of the cluster, with |logFC| >0.25, and adjusted p-value <0.05 ( **Supplementary Tables 3**)  Click here for additional data file
Genes (487): COL4A2, UBC, JPT1, WSB1, DDIT4, PAPPA2, CRYBG3, LUM, CD302, RPS19, CST3, CHD9, FTH1, EBF2, SMPDL3B, SRPX, RPS15, CCL14, TNXB, LAMA4, THBS4, TNFAIP3, CRLF1, UNC119, CALD1, ODC1, COCH, RESF1, CXCL2, PDPN, ENHO, COL1A2, ADIRF, LIMCH1, CD83, RHOJ, CPZ, LVRN, SVIL, AKAP13, TGFB2, PROCR, SCRG1, HOPX, SAT1, CCN5, NBL1, TRIB3, IFI27, PTGER4, LIMA1, RPS3A, MT2A, ADAMTS4, ID3, ADGRD1, APOD, TPM2, EFHD1, FGL2, GALK2, ARNT, CD36, ECM1, NUPR1, FBXO32, ETV1, PSIP1, LAMA2, TMEM245, VWA1, RPL37, PLAU, CTSH, COL12A1, PNP, SULT1A3, SMOC2, FZD1, ALDH1A3, STK17A, DAAM1, RPL23, SERPINF1, MFAP4, CRLF2, MCL1, B2M, COL5A2, TPPP3, CGREF1, TGFBR2, CAMK1G, IL6ST, SQSTM1, PECAM1, RAMP2, IL7R, KBTBD6, DAB2, DKK2, APP, PLAC9, C4BPA, GRIA2, NFIX, MMP2, CPED1, RPLP1, ANPEP, RASSF8, COL6A1, PHF13, UGDH, PTX3, CXCL14, F2R, SOCS3, ASPN, FGF2, ACSL4, MTSS1, TYROBP, RXFP2, PLPP3, IGFBP2, MAP1B, NEGR1, S100A4, MEDAG, HSPH1, SNX10, AOX1, CPE, G0S2, SH3BGRL3, LOXL2, ZFP36L2, BGN, APOA1, GNG11, INSIG1, CD68, LAMB1, ARHGAP21, FABP5, ZFP36, CCL2, CYP1B1, MRC1, NTRK2, NR4A2, MS4A2, PRELP, COL18A1, TNFAIP6, TPBG, ABCA6, ITGB5, PDK4, SRXN1, LCP1, ABI3BP, LAPTM5, SERPINB2, SULF1, CTTNBP2, PRRX1, CREM, EZR, PPP1R1B, BAG3, HAS2, JADE1, CSTB, RPS12, COL6A3, MYH11, CD86, HAS1, RPLP0, TMEM59L, PALM2AKAP2, SFRP2, SLC25A36, FST, SOX9, C17orf67, FGF10, SGK1, GGT5, AKAP12, RORA, DLC1, RPS8, DST, DUSP1, GSPT2, SMC4, CLEC3B, TCF4, PHACTR1, IER5, APBB2, PLAGL1, FCGR3A, MSX1, RPS27A, IGFBP4, BAZ1A, CDKN1C, PTN, MARCKS, MYO1B, ARHGDIB, SPON2, SERPING1, ID1, FRZB, CD48, CLU, RPS20, REV3L, JMJD1C, RPL6, ICOSLG, SMAD7, GLRX, RGS5, KIAA0513, GLIPR2, HLA-DMB, BMP2, RNF121, TM4SF1, PPIF, F3, FCER1G, TRAF1, S100A1, ANGPTL4, ADCYAP1R1, NLRP3, ANXA8, SH3BP5, F2RL2, ABCA9, OMD, TP53BP2, KLF4, ANKRD28, TGFBR3, CTSS, SOD3, ADSS2, NFKB1, CYCS, LSP1, MFSD6, CD1A, IGF1, FABP4, PDGFRB, LAMC3, LAMC1, PLEKHH2, DNAJA1, IL33, HLA-DQA1, MRC2, GNPNAT1, CBLB, A2M, S100A6, DNAJB1, HLA-DRA, SESN3, ETV4, CPAMD8, ARID1A, PTPN18, COL5A3, ABLIM1, FAM167B, ITIH4, PMEPA1, TIMP2, PLEK, MEST, ABCA8, TSC22D3, SPTBN1, SOS2, BST2, IFITM1, BCL2A1, KLHL21, PCF11, RPS2, HLA-F, ABHD5, ATP6V0D1, PID1, PTPRC, KCNJ8, HMGN3, OTULINL, FCGR2A, IGF2, STK4, PODN, FRMD6, MSR1, GLA, GRAMD2B, PCOLCE, PRR13, MYLK, RARRES2, HPGD, NRP1, TLR2, ITM2B, RSPO3, THBS1, IL6, IL10, TMEM150C, PRKAR2B, TAGLN, ACKR1, MGP, ELL2, EDNRB, CXCL10, ABCC9, B3GNT2, APCDD1, MED13, HSD11B1, CLEC11A, BACH1, MFAP5, SCARA5, LTBP4, ERVV-1, AQP9, CELF2, MRAP, ZFAND5, CSF1R, LHFPL2, ACTA2, TNFSF9, SPRY4, PARD3B, DKK3, HBEGF, MASP1, RBMS3, MYOC, PRDX5, CXCR4, CES1, C2CD4B, EVA1A, RPS7, SERPINE2, CREBRF, ZBTB20, FBLN1, AQP1, LPL, GAS6, CRISPLD2, ST3GAL1, RGS16, HTRA1, MFRP, AKR1C3, MIA, CAVIN2, CCND1, KERA, ALDH1A2, DDX3X, AGT, COXFA4L3, ZEB2, GPX3, NR4A1, TSPO, VCAM1, LRRC17, FBLN7, AEBP1, NR4A3, SPARCL1, PTGES, KHDRBS3, PVR, EBF1, C7, SIK1, GASK1B, DCN, SPARC, PRDX6, RGS2, VCAN, KAZALD1, MX2, PLEKHO1, EEF1A1, CD74, COL14A1, LGALS3, SCARA3, ETS2, IER3, RPL32, CTSC, DUSP5, KIF1B, NHERF2, TOB2, IGFBP5, FBXO30, RNASE1, PDXK, ALDH1A1, ADGB, SRGN, PHC2, LDHA, SQLE, PDGFRL, SLIT3, LTBP1, AGTR1, CD53, TPM1, FMOD, NFKBIA, PI15, GEM, VIM, SFRP1, MYL9, ISG15, GGTA1, WFDC1, SLAMF7, JARID2, RND3, PLIN2, CLDN11, SLC38A2, CTTNBP2NL, TPT1, CAT, SLC16A7, SCARB2, CADM1, PIK3AP1, ARRDC3, YWHAH, ADAMTS5, MAP1A, FBN1, NRXN1, EMP1, REL, POSTN, PGRMC1, ELOVL7, IL1A, SPTY2D1, LITAF, TNIK, SDC2, CRYAB, AQP3, CFD, IL1R1, CRABP2, NDEL1

Column: Table_3.xlsx-Fibroblasts6_DEG-HGNC_symbol
Caption: expressed in >20% of the cluster, with |logFC| >0.25, and adjusted p-value <0.05 ( **Supplementary Tables 3**)  Click here for additional data file
Genes (559): AVPR1A, LCP1, ARHGDIB, CD248, TNFRSF10B, ABCA8, LAPTM5, FBN1, NPM1, CPN2, SELENOM, RHOG, FNBP4, MAN1A1, TSC22D3, CREBZF, NMB, COL3A1, H2AZ1, CCNL1, MARCKS, SARAF, CLIC1, POSTN, MAFF, BCL2A1, JAG1, HBEGF, PRRG4, EVA1A, PKIG, ABI3BP, STK17B, TMSB4X, IER3, CPEB4, AR, PER1, CSTB, ASPN, DKK2, CXCL10, COL5A3, CXCL6, CLK1, COL4A2, LTBP4, TM4SF1, COL5A2, SLC2A3, EDNRB, CYCS, MRPL52, IGF2, MMP2, TMEM150C, CD86, KIF1B, ADAMTS4, ANKRD28, CCL24, KDM6B, RPL6, PLAGL1, IFNGR1, SLC20A1, FXYD1, AGO2, CALM2, WSB1, NDUFB1, IVNS1ABP, CRYAB, AKAP9, TICAM1, PTPN18, MT-CYB, BMP2, CRLF1, DST, TIMP1, RPS7, ATP6V0B, SRGN, CYP51A1, RNF13, IRF8, IGFBP2, BFAR, CTSC, ALCAM, HLA-DQB1, PTGER4, SERPINH1, MT-ATP8, TGM3, CHD9, PEPD, C1GALT1, RPS19, GEM, SESN3, SPON1, CD14, SLC3A2, LUZP1, APEX1, VEZF1, RPS12, ACTA2, COL15A1, ARHGAP5, HLA-DRA, RBM5, ITGB3, AVPI1, HEXB, MT-CO1, CDC42SE1, ZSWIM6, RNASE1, SERTAD1, PLEK, SF3B1, FLNA, IER5L, PRDM1, AP1AR, RAMP2, ATRX, ABHD5, MYO1B, ACTN4, C1QA, RNF121, PODN, PCSK1N, TPT1, CTHRC1, CPM, CCN2, CARHSP1, CKS2, AQP9, RASL11A, PNN, GIMAP1, S1PR1, DBNDD2, EMP3, ABCA6, LAMC1, PSMB8, CHRDL1, CCL5, LGALS1, REL, ID2, PHIP, HSPA1A, YBX3, CCDC88A, COL1A2, COL6A1, EEF1A1, AHNAK, CCL14, TUBA4A, TNFRSF12A, CDH11, SREK1, IL6ST, TRA2B, HAS1, PRRX1, HOPX, UBE2S, MT-ND4, CDC42EP2, PRDX6, BMPER, TNFAIP6, CDK2AP2, PLPP3, FXYD3, TUBB2B, HLA-DMB, CALD1, IGFBP7, TMSB10, CHPT1, SQSTM1, AIF1, ANG, CD36, EFHD2, DUSP1, IRF1, FAM167B, PKN2, TYROBP, NFKBIB, SPARCL1, ISG15, CRYBG3, IGFBP5, TXNIP, MGP, IFI6, RGCC, FGF10, GSN, GNG2, UBB, TGIF1, IFI30, IL6R, ZBTB7A, VMP1, CCL8, PRP4K, TAMALIN, WFDC1, PLP2, MYOC, KPNA2, MFAP5, OGT, CD48, GTPBP1, MT-ND2, EBF1, THBS4, LPL, ZRANB2, SLC25A36, KMT2C, CRISPLD2, SOD2, SCRG1, B2M, EGR1, RPL32, DBN1, TPM2, NTRK2, COXFA4L3, TBX3, RSF1, MIA3, MDFIC, SMS, MKNK2, S100A10, MMP23B, MT-ND3, RELL1, RILPL2, ATP6V1B2, TFPI2, FCGR3A, KLHL15, LAMB1, EIF1B, NIBAN1, ETS2, STX11, SLAMF7, LYAR, MGST1, MT-ND1, HSPB1, EIF4EBP1, ANPEP, CLEC3B, ADIRF, MT-CO2, ZFP36L1, NLRP3, REV3L, SNRNP70, IL1A, DSTN, TRIP11, ADGRE5, NUFIP2, MT-ATP6, ACAT2, TUBA1C, RCN3, PLEKHO1, FOLR3, AKAP13, MRC1, PDPN, RPL11, COL1A1, COL14A1, THBS2, IL1B, JMJD1C, ARPC1A, GRB2, ARNT, ARID4A, XKR8, SFPQ, LRRC17, CRLF2, CST3, DNASE2, MIDN, ITGAV, GRAMD2B, CTSL, TAGLN, PHACTR1, SRXN1, IFITM3, GNPNAT1, SMAD2, MT-CO3, CDKN1C, PRXL2A, HMGA1, DKK3, CD163, HEG1, NRP1, IL10, SRSF2, CYSTM1, ELMO2, PMAIP1, RRAD, SRSF5, IL7R, FRMD6, TPM3, EZR, CAVIN3, CYP1B1, PDGFRB, LAMA4, C1QB, CTSH, ZFAND2A, ORAI1, CITED2, AEBP1, UBALD2, CRY2, COQ10B, TUBA1B, COTL1, CXCL16, CD68, AGTR1, ACTR3, SNX10, SLC38A2, MKKS, SRRM1, TPM4, CSRP1, MT-ND6, RARRES2, TRIB3, CHD4, HLA-DMA, CACYBP, PTPN2, RETREG1, CUEDC2, FSTL1, G0S2, LUC7L3, YWHAH, RHOC, S100A1, ST3GAL1, COL6A3, STK17A, PRRC2C, FGFR1, ACIN1, ODC1, C4BPA, HEPACAM, VASP, CYTH1, CSRP2, MRPS6, BAG2, RSRC2, ITIH5, RPS20, PIK3R1, IFIT1, ANXA1, PLIN2, ZBTB20, NUCLEOLIN, FAM111A, FTL, VIM, PPL, CTR9, PCF11, ACTG1, MAP1B, HSPA8, ZCCHC24, RPL37, CEBPD, SMAP2, FABP4, PIM3, ETS1, ADGB, GRIA2, PNISR, NIN, MGST3, RPS3A, RPS2, RPL23, JARID2, TNIP1, TGFB2, RPL10, PTGFR, RAP1B, SVEP1, DUSP5, C6orf62, BCLAF1, JPT1, PEA15, CCL3L1, RPS8, MX2, MYH11, PDE4B, GPRC5A, LONRF3, MFAP4, CREM, C1QTNF1, MED13, IGF2R, KHDRBS3, NFKBIA, CXCR4, ARG1, SVIL, FCGR2B, RPL7, LAMA2, MMP14, EEIG1, RPS27A, ACER3, NOL9, MT-ND4L, MIA, CXCL2, PDCD4, TNFAIP3, DLC1, MRC2, RPL7A, LGALS3, FXYD6, TBPL1, ANKRD12, FBXO30, CHD3, FXYD5, SERPINB2, COL16A1, PRELP, BRD2, BST2, LRIG3, PNP, ITM2B, MCL1, MYL9, MYLK, DNAJA1, FRZB, S100A6, PTMA, S100A4, CD83, CPE, TUBB6, SPTBN1, SMPDL3B, PLPP1, GGTA1, MT-ND5, SFRP4, RRBP1, C4A, CAVIN2, GOLGA4, DCN, EMP1, RESF1, PMP22, BTG1, HLA-DQA1, CYBA, SLC38A10, NSD3, FTH1, ID3, GLRX, MS4A2, SERPINF1, KLF10, CXCL8, TXN, HLA-DRB1, PRR13, CD9, UCK2, RBPMS, SCAF11, STMN1, VEGFA, TENT5C, NKTR, RPLP1, CHST2, ZFP36L2, TGFBR3, RPS15, FOS, SERPINB1, GOLGB1, ESD, GNG11, PDGFA, SLC25A4, EHBP1, ATP13A3, DYRK3, SH3BGRL3, EIF1, SRSF1, DDX3Y, APOA1, VCAN, RPLP0, GCC2, FCER1G

Column: Table_3.xlsx-Endothelial_DEG-HGNC_symbol
Caption: expressed in >20% of the cluster, with |logFC| >0.25, and adjusted p-value <0.05 ( **Supplementary Tables 3**)  Click here for additional data file
Genes (652): CNTFR, ADAMTS4, CCNYL1, ANTXR2, CKS2, PRR13, AK1, PEBP4, FRZB, SLC26A2, KIF1B, CWF19L2, RNF13, COL1A1, HS3ST1, SPINT2, ANPEP, KAZALD1, DLC1, GSPT2, EMP3, SRXN1, CLEC3B, CRISPLD2, ARC, IL1RAP, PMEPA1, JARID2, PCOLCE, EFHD1, CEP85L, IL11RA, GLIPR2, ACKR3, COL12A1, ADORA2B, SERPINF1, CYBA, COX4I2, PLAC8, AR, LRRC70, ADGRG1, F2RL2, TSPAN12, TMEM123, ZCCHC24, CD93, CLDN11, PDE4B, MYLIP, KLF3, TPM3, TCF4, TBC1D9, CYSLTR2, FOLR2, LDLR, SEMA3C, CCSER2, MAF, TCIM, LMCD1, CD83, RCN3, TMSB4X, CLEC2B, DHRS4, ABCB1, CLIC2, A2M, CYP7A1, GFRA2, ACKR1, MGST3, KDR, PLK2, LAPTM5, ERG, ROBO4, NPC2, THY1, TMED3, RYBP, MMP2, STC1, PSMB9, RGCC, MMP14, TIMP2, CCDC88A, CALCRL, SESN3, ANGPT2, TBX3, SPOCK2, ARHGEF7, PSAP, CPE, COL14A1, ITGB4, FAM20A, PDLIM1, FILIP1, CCL21, PKIG, PLP2, MTUS1, MYOC, ABI3BP, TGFB2, APOD, FMO2, UBE2L6, CRABP2, CD44, TMEM88, FMO1, GALK2, DOCK9, ID2, PDCD4, TXNIP, RASIP1, LOX, ROBO1, CCL24, GBP1, ZBTB1, CD248, DBF4, CDK2AP2, CCL19, LCN2, SOD3, FBN1, FBLN1, GADD45A, GPC1, AQP3, UTRN, PTGFR, LUZP1, ADAMTS9, CASP7, FXYD5, LRRC17, FHL1, RARRES2, CRYAB, VCAN, CDKN1B, OMD, AGTR1, CXCL14, C1QTNF1, GNG11, MAGED1, ITGB3, RAPGEF3, TENT5A, LRRC32, FXYD7, WDR86, PDK4, MMP23B, TINAGL1, FKBP7, CD46, CALML4, LGMN, PECAM1, HYAL2, TAMALIN, PLLP, RNASET2, NOS3, LIFR, ADGRE5, MGP, NR4A1, PAPSS2, MEOX2, HMGN3, SYNE2, CCL14, SIRPA, PDGFRB, MRAP, TNFAIP6, OGN, LAMB1, SNAPC1, ADAMTS1, HEY1, CAVIN2, FGFR1, TSKU, KITLG, ETS1, SLC16A7, MT1X, RSRP1, MRC2, STX11, PRDX5, ANXA1, DYRK2, SPARC, ADIRF, ITGBL1, IGFBP5, ADD3, RSPO3, KLF11, GRIA2, VASP, FLI1, RCN1, PTGES, SMOC2, DUSP4, S100A16, TSPAN13, ABCG2, PLEKHA5, IFIH1, TNFSF9, TCN2, ARHGAP29, RAMP3, FLT1, DEPP1, NBL1, GASK1A, EIF2AK2, A4GALT, PDXK, COL5A3, LGALS9, TCIRG1, CAT, ARHGAP18, FRMD6, CTSH, CD34, GPRC5B, AP1AR, PVR, CYYR1, TRIB3, PLVAP, GFPT2, CHPF, S100A6, ESD, SOCS3, SFRP4, GPC3, AHR, MEF2C, ARNT, IPO11, AIF1L, CSGALNACT2, AKR1C1, HBEGF, ITPR2, MMP19, SQLE, DAAM1, GJA4, MIA3, PDGFD, FUNDC1, MYH9, CDH5, TIE1, SRPX, ALDH1A2, ABLIM1, MYO1E, PLAU, SMARCA1, CD2AP, ST6GALNAC2, FCGR3A, HTRA3, HLA-DRA, TIMP3, COL1A2, GPM6B, COL16A1, DUSP5, SLC12A2, VWF, IGF1, PTPRB, ACER3, PLEKHO1, PTGER4, PPP1R1B, ECSCR, SHB, PLAUR, BCAM, COL6A3, CAMK2N1, ECM1, HHEX, ATP8B1, CASP8, KHDRBS3, TENT5C, PTPN18, GPRC5A, ANGPTL4, LGALS1, ARAP3, ITIH4, COG3, ARL4A, CD74, FAM110D, APOLD1, C7, ABCA6, IL33, KLF4, ODC1, BST2, ECM2, PALM2AKAP2, ADGB, CBR3, NTRK2, CHRDL1, MFAP5, BGN, SCARF1, SMAD1, STMN1, MSRB1, OSTF1, LXN, SHOX2, REL, GPX3, ARHGEF3, FAM167B, BNIP3, RASA4B, DYRK3, PCOLCE2, UNC119, PTPRE, MX2, CCL2, GEM, PODN, CLEC14A, HTRA1, CELF2, CST3, TMEM150C, F3, LTC4S, CLEC11A, RASA3, TPD52, EBF2, PHLDA2, SOX9, ADAM10, SPSB1, PALMD, LAMC1, ACSL4, CCND2, TEK, TM4SF1, CNN3, TSC22D1, CCL26, PRICKLE2, COL4A2, LAT2, NCOA7, PSMB8, ANGPTL2, NFIX, ARID1A, CSRP1, PMP22, PRKCH, KLF7, THBS2, SERPINE2, DCN, FABP4, CALD1, ADGRD1, IFIT1, PPIF, ESAM, COL3A1, COLEC12, SNAI2, F2R, MDK, KLHL21, HLX, LOXL2, RASGEF1B, SDC2, MAP1A, ADGRF5, PLAGL1, P4HA3, CPZ, SPON2, ELL2, PCDH17, CYP1B1, CES1, UACA, C2CD4B, PPL, IFI30, PLXDC2, EFEMP1, SCARB1, AEBP1, CDH13, SVEP1, CYGB, EDN1, HERC6, PTN, NFKBIA, PIK3R1, CD200, PYCR1, UAP1, ELK3, OTULINL, LAMA2, NEGR1, CAV2, VASN, PTPRM, DKK2, LONRF3, CTSZ, PROCR, SCARA3, MMP27, RHOJ, FAM107A, SLC19A2, SLIT3, EDNRB, SLC4A7, CPXM1, PML, TAP1, SLC44A2, ZEB2, APOA1, FSTL3, RRBP1, PHLDB2, CEBPB, TMEM52, LAPTM4B, ITM2A, MGLL, CTHRC1, NR4A3, DSTN, MEDAG, CHP2, FAM13C, TYROBP, STOM, TFPI2, MFAP2, IGFBP6, S1PR1, SLC2A3, COL5A2, ALDH1A3, ZBTB20, AQP1, EMCN, VEGFC, DBI, DBN1, RGS16, MFRP, ITPRID2, FABP5, CLU, EPHA2, PID1, WBP1L, FSTL1, BMP4, SOX18, ISG15, CXCL2, RAB13, IRX2, P3H3, RNF149, PLPP3, AKAP12, DDX39A, RND1, CD302, GGTA1, IRX3, ABHD5, GSTM3, GPIHBP1, PTPN12, GFOD2, FZD1, VWA1, SSH1, PRKAR1A, PTX3, KIT, CD9, PPP2R5A, RESF1, FKBP10, APOE, B2M, BMPER, LITAF, FAM43A, PODXL, CDH11, CRY2, NT5DC2, SERPINH1, FBLN5, FOS, CD151, RAMP2, SERPING1, IQGAP2, SMCHD1, CCDC80, N4BP1, JAM2, NUPR1, STING1, FGFR2, FGF10, FGL2, COL6A1, BAG2, ADAM15, ADAMTS2, IL6, PDPN, RGS2, PRELP, ATP6V1C1, SFRP2, B4GALT5, EZR, ENPP2, LGALS3, HSPB1, METRNL, MSN, PDGFRL, ASPN, SMAD7, PLAT, SPON1, LAMA4, SPRY1, DLL4, ARHGAP5, PLAC9, TMEM245, GK5, HOPX, ARRDC3, ATP6V0D1, SKIL, CGREF1, PPP1R3B, RASSF8, EFNA1, ETS2, SELENOM, PARD3B, SLC38A10, LUM, POSTN, IGF2, NEDD9, HAS2, RALGAPA1, MYCT1, FCN2, KANK3, TIPE1, ADGRL4, ADAM12, DIPK2A, GSN, EVA1C, ATP1B1, HSPB6, P4HA2, ELOVL7, PLTP, PLS3, PIP4K2A, HSD11B1, VCAM1, PRRX1, UTP3, GHSR, PLEKHF1, NABP1, EEIG1, LSP1, MFAP4, SFRP1, FXYD6, CCL5, SMPDL3B, COL18A1, STK10, TGFBR3, ALDH9A1, FGF2, LPL, RTL5, CFI, CRIM1, LARP6, EHD4, FMOD, YBX3

Column: Table_3.xlsx-SmoothM-Pericytes_DEG-HGNC_symbol
Caption: expressed in >20% of the cluster, with |logFC| >0.25, and adjusted p-value <0.05 ( **Supplementary Tables 3**)  Click here for additional data file
Genes (470): DHRS4, IRX3, SCARA3, LRRC32, RGS5, CNN1, CBR3, CAMK1, GIMAP1, NOTCH3, P3H3, TAMALIN, CBX6, COL4A5, MSX1, COQ10B, NR2F1, LAPTM4B, HIF1A, SGK1, DNAJB4, PPP1R14A, FRMD3, COL1A2, CYBRD1, REL, PDE4A, TNFAIP6, PDGFA, MRAP, RNF149, SNX18, ACTA2, FBXO32, MFAP5, GSN, MYH11, SFRP2, FHL5, PRICKLE2, ADAMTS4, PCOLCE2, CDC42EP3, CRYAB, F3, EVA1A, SNX9, RBPMS2, PPP1R1A, COL1A1, ETS1, PTGIS, ARNT, RARRES2, SQSTM1, ABCC9, LRRC17, NEGR1, NR2F2, INHBA, GJA4, P4HA2, LIMCH1, CNN3, FBLN1, DMPK, FABP5, SLC7A2, SRGN, AKR1C1, VASN, TAGLN, AR, DES, COL5A2, PPP1R12A, TINAGL1, KCNE4, PDLIM4, PDGFD, PCOLCE, GUCY1B1, MGLL, GFPT2, PPP1R1B, KLF4, MARCKS, RBPMS, ROCK1, SWAP70, AIG1, WFDC1, SLC12A2, FILIP1L, UACA, LUM, CSNK1E, TNXB, IGFBP7, GRN, SDC2, KLHL23, PLTP, CCDC80, LPL, MYH9, METRNL, VCL, GAS7, SNX10, TP53BP2, KANK1, IRAG1, LGMN, FGFR2, PDGFRL, CD248, ROBO1, PDCD4, STC2, ACTN1, USP6NL, MYL9, CPZ, CCN5, CRYBG3, BMS1, TSKU, NUPR1, TENT5C, ANGPT2, SPON2, GSPT2, HTRA1, SLC39A8, SPARCL1, COL6A1, CCL2, PACSIN2, ADD3, FBLN2, DCUN1D3, MEDAG, FMOD, PVR, MFAP2, OGN, SERPINE2, LAT2, TMEM52, NGF, EPS8, SLC38A10, FGF10, COL16A1, ID3, DUSP10, EVA1C, SERPINF1, RCN1, GCC2, IGFBP2, PLAU, LAMA2, SMARCD3, CD46, BCL6, ST3GAL1, PRDX5, TNFSF9, ABI3BP, NPC2, STUM, MMP23B, ANXA1, TGFB3, MAGED1, DUSP1, COX4I2, CDH11, MEF2C, CLDN11, NDUFB1, TPM4, TSC22D1, S100A16, CD9, F2RL2, CTHRC1, TIMP3, GJA1, ARHGEF7, PDLIM1, PYCR1, BCAM, SIK1, CSRP1, CPE, ACYP2, CD53, ANPEP, PRICKLE1, RCAN1, COTL1, SESN3, ADGB, CRABP2, S100A10, FBLN5, COL5A3, LOX, FGL2, MGST3, KCNJ8, ARSK, SLC2A3, MYOC, PDPN, GRIA2, CYP1B1, RCN3, CTSS, MAP3K8, ITGBL1, KLF5, RASD1, LHFPL2, CD302, RNASET2, SFRP1, NDFIP2, CCDC93, SPARC, CD74, LGALS3, MMP14, PID1, BAMBI, OMD, C2CD4B, RASL11A, TIMP2, CH25H, SYNPO2, LAPTM5, ANGPTL4, CDH13, IGFBP6, CLEC11A, GNPNAT1, SCN1B, EIF4EBP1, IGF2, SIRPA, NR4A3, ACTG2, CCDC3, ANTXR2, TYROBP, CYP7A1, THBS2, COL14A1, CCL5, PLPP3, PLEKHF1, RERGL, CTSH, ALDH1A2, HTRA3, MYLK, SVEP1, ID4, RAMP2, RAB13, VCAN, IFRD1, GJC1, PGM5, FOLR3, ISYNA1, P4HA3, LSP1, PTGFR, TPM2, BEX1, PTX3, TMEM123, EDNRB, CTSZ, FXYD7, BMPER, ISG15, SH3BP5, POSTN, ECM1, DCN, ARHGAP12, SRPX, CLEC3B, ETS2, VASP, DBN1, MICU3, PCSK1N, PALM2AKAP2, ASAH1, THY1, AGTR1, RCAN2, DUSP6, CREM, PTGES, ARPC1A, ADAMTS9, ADAM12, SYNM, IGF1, PTPN1, IL4R, GEM, FSTL1, AP1AR, CAPG, CLU, ANGPT4, CFD, PKIG, FBN1, PTN, AEBP1, TPM1, RBM24, PHLDA2, CRIM1, PDE4B, GPRC5A, CCL19, HIGD1B, FSCN1, COL6A3, C1QTNF1, SOD3, OTULINL, LAMB1, CGREF1, SLC26A2, TM4SF1, ECM2, FN1, CALD1, FZD1, TGFB1I1, TBC1D1, COXFA4L2, HSD3B7, CD151, FOXS1, SPSB1, PODN, AVPR1A, PPP2R5A, HAS2, TCN2, CSRP2, MRC2, FAM167B, GUCY1A2, GAS6, LIFR, PAWR, COL18A1, SEMA3C, CST3, B3GNT2, CDC42EP4, PLXDC2, PLAC9, TMEM51, GPER1, DSTN, NFIX, ANKRD28, ADAMTS1, SPON1, SRXN1, PPL, PRR13, ASPN, SMOC2, ITIH5, FCGR3A, RRAD, CHRDL1, FABP4, CAMK2G, ITIH4, PSAP, IL6, STMN1, APOD, ACTN4, TCAP, FOLR2, PFKFB3, EMILIN2, GUCY1A1, PEBP4, ITGB3, EPHB3, A4GALT, TBX3, SOCS3, CITED2, HEXB, OLFML2A, FMO1, KBTBD6, MAF, ADAMTS2, COL3A1, ORAI1, EPHA2, SEPTIN4, FRMD4B, HSD11B1, NEXN, GADD45A, LGALSL, HINT3, PRKAR2B, SASH1, ALDH1A3, ABCA6, EDNRA, VGLL3, NTRK2, TMED3, LTBP4, RRBP1, KAZALD1, FLNA, LMOD1, MMP2, FCN2, MXI1, RSPO3, TGFB2, CPXM1, FKBP7, BGN, AHNAK, P3H2, DAB2, MMP27, SFRP4, TNFRSF21, ADIRF, FGFR1, PEAR1, IFI30, FADS3, ADGRD1, IL17B, RGS16, FKBP10, S1PR1, RARRES1, ALDH9A1, CXCL2, ANGPTL2

Column: Table_3.xlsx-SchwannCell_DEG-HGNC_symbol
Caption: expressed in >20% of the cluster, with |logFC| >0.25, and adjusted p-value <0.05 ( **Supplementary Tables 3**)  Click here for additional data file
Genes (199): LUZP2, PRNP, CYB561, ERG, BAIAP2L1, WFDC2, PDE3B, FXYD3, CCL24, APOA1, SCGB1D1, PRKCH, PRELP, KRT18, HOPX, HTRA1, CES1, VWF, CDCP1, CYP2S1, PTPRF, KRT7, PROX1, CDC25B, FBP1, TMEM150C, CYYR1, HOXA9, MFAP4, RGCC, ZIC2, FXYD7, TBX1, CD34, GSN, CDH19, LYVE1, SFRP4, TIE1, CLVS1, IGFBP7, GHSR, CLDN4, COL28A1, CERCAM, GPM6A, C5AR2, RAMP3, MMRN1, LYN, CTHRC1, FAM110D, RAB11FIP1, CHP2, ARHGAP25, SSPN, SERPINE2, MRC1, CLEC2B, N4BP3, TRPC6, B4GALNT1, TSPAN33, ARHGAP18, DHRS3, GAS6, F11R, ECSCR, CBR1, RELN, NCAM2, CAVIN2, TACSTD2, FAM110C, NTRK2, RASIP1, GLRX, FCN2, SH2D3C, BMX, MFNG, NOSTRIN, CALCRL, COLGALT2, CMTM8, CDKL1, SOX18, HOXA5, IGF1, GSTA1, APOD, DKK2, FAM180A, EFNA1, ECE1, MIA, SLC22A3, PYCR1, CPE, HSPA12B, ADAMTS2, ZBTB7C, PRSS23, SRD5A1, MVP, DMTN, CGREF1, COX4I2, HID1, HSD3B7, TAGLN, CCL21, CXCL14, COL8A1, DES, CCN5, TM4SF1, CCL2, ITIH4, GSPT2, PLXDC1, REPS2, RBM47, PDLIM3, STAC2, ITM2A, CXCL12, STAB1, RAB25, PLCG1, SMPDL3B, LSP1, SPARCL1, FABP4, BHLHA15, FLI1, HS3ST1, PARD6G, ASPN, C16orf89, DOCK9, LRRC70, EPCAM, IFI6, PRR5, PIP, HOXD9, DKK3, CLEC3B, EFCC1, F8, FAM3D, ETV1, SHE, GPIHBP1, COL3A1, PPP1R16B, GMFG, SLIT3, KIAA1671, DHRS13, KANK3, ANGPT2, CST6, MYOC, GATA2, COL15A1, FRMD4B, SEMA3E, PODXL, RNASE1, CADM1, PECAM1, C11orf97, EMCN, NPR1, EHF, ACKR5, CD24, ENPP6, SIGIRR, TUSC3, CCDC3, OLFML1, STARD5, MFAP5, MPP7, NAALAD2, RASSF9, KRT14, ITGB3, PDZK1IP1, IGFBP2, KRT8, SEPTIN4, POSTN, IGF2BP2, SYNPR, CCN3

Column: Table_3.xlsx-Neutrophils_DEG-HGNC_symbol
Caption: expressed in >20% of the cluster, with |logFC| >0.25, and adjusted p-value <0.05 ( **Supplementary Tables 3**)  Click here for additional data file
Genes (587): FTH1, KANK2, USP15, B3GNT2, ATP8B1, TLN1, UACA, FOSB, SMCHD1, SNX8, STK17B, BST2, COL1A2, WBP4, CYTIP, FLRT2, DKK2, SLC25A4, PEAR1, GPBP1, TLE3, G0S2, FOS, FMO2, CPED1, KMT2A, DSEL, RAPGEF2, IQGAP1, PARD3B, GSN, PTPN13, BLVRB, CNTFR, TCF7, NFKBIB, OSTF1, SPI1, RBM26, SAMHD1, RNF115, EMILIN2, CNP, COXFA4L3, ADGRE5, CSRP1, BBX, RBPMS, C7, RBM47, ABLIM1, STAG2, CD46, TNFRSF1B, PIK3R5, GTPBP4, SOCS4, TARDBP, PTGER4, SUGT1, EEIG2, CORO1A, TUBA1C, SOCS3, ELK3, CRIM1, FUNDC1, GTF2F1, NR4A3, CBLB, RPS6KA1, ARC, ABCA8, LIFR, ZFYVE16, RTL5, TBX2, S100A4, ASAH1, JMJD1C, NIN, GPSM3, PELI1, SRSF5, RIC1, CBX5, TNKS, UBXN6, RPL37, PPP1R18, DDX39A, TMSB10, CPXM2, CEP170, TYROBP, RPS12, CRLF3, FOLR3, MARCKS, FOSL2, ITGB2, ZBTB44, RARRES1, HOPX, ATP2B1, COLEC12, CREBRF, EFHD2, LMNB1, AGGF1, ARHGAP25, RPS19, FCER1G, ARRDC4, RPL11, CXCL2, SAMSN1, PUM3, SLC2A3, EPHB3, IVNS1ABP, NT5DC2, RASL12, PPP1R14A, ANTXR2, TOX4, SPART, BMP2, DNMT1, GNG2, GLIPR2, PKNOX1, CSPP1, KDM7A, IL4R, NEMF, LENG9, DAG1, MCM7, S100A9, SH3BP2, EXTL2, ARRDC2, PGM2, TNXB, BCL3, XRN1, TICAM1, SOX9, EBF2, DYRK1A, CLK1, FURIN, DENND5A, GUSB, DHRS9, NCK2, CD44, SERPINB1, ADAMTS9, CHPF, HSD3B7, PWWP2A, PDXK, COL1A1, SPHK1, TBC1D9, TAGAP, SLC49A3, S100A1, TNFRSF10A, TPBG, ING1, CAB39, PGM5, PCGF5, COL3A1, SLC7A11, IGFBP2, GTPBP1, TGFB1I1, PRKAG2, PARD3, PRELP, CDA, BAG2, UTP3, ATP6AP1, TARS1, CSF2RB, SQSTM1, DDX27, PER1, CPEB4, TNIP1, SRRT, PILRA, DDHD1, CEP295, GASK1B, PHF13, CSRP2, BMS1, DDX3X, YTHDC1, RPLP0, RALGAPA1, DUSP1, BACH1, ARHGAP29, TSPYL2, TRPM7, BRD3, RBBP8, NDFIP2, GNPTAB, CUEDC2, SGK1, RPL7A, SP110, VASP, KMT2C, RNF13, IQGAP2, STMN1, CACNA2D1, ARHGEF2, SAMD9, RDH10, C4BPA, ITPRID2, SLC25A37, DHX36, SELENBP1, DNMBP, SIRPA, CITED2, CCL5, HNMT, SLAMF7, RPS20, TUT4, UBXN2A, BCL2A1, CBX4, PDE4B, MAPRE1, DICER1, PLK3, ETV3, FNBP1L, SIAH1, MDFI, SMC5, AXL, PHACTR1, RIPK2, ZBTB10, TAPT1, TPPP3, SULT2A1, RPL7, EFNA1, CHD3, BMPER, TCERG1, PAXBP1, PCOLCE, CES1, ATP6V0B, RPLP1, XIAP, PTPRC, PIK3AP1, SZRD1, KIAA1217, FAM76A, TRIM56, CHD2, ALOX5AP, CEP290, ARSK, RASD1, PLK2, GPR84, FABP4, STX11, ATAD2B, HLA-DRA, GCK, NFIL3, LGALS3BP, IDI1, NFYB, OPCML, IFNGR1, MIDN, KPNA2, DUSP2, TGM3, SPRY4, CASP7, MAT2B, JAK2, CLIP1, PACSIN2, SEMA3C, LIMS2, PIK3CG, PTPN1, USP16, CEBPB, THBS4, TFAM, ASXL1, ZNF280B, MT-CYB, ATP2B4, SNRK, PAPSS2, CD14, BATF3, ACSL3, ZNF395, DCN, MEF2D, HCAR2, WFDC1, SLC30A1, IRS1, LBR, RGS2, SH3PXD2A, ESCO1, PPP1R12A, COL12A1, RILPL2, TNFAIP6, RAB13, PDE4A, PFKFB3, PRXL2A, GASK1A, FRZB, CLEC14A, RPL10, NOC3L, CCNG2, RIF1, CYTH1, ATM, CENPC, PDPK1, WBP1L, PIM3, HK2, NR1D2, PAWR, KLF11, TXNIP, NFATC2, TRIB1, IRF7, FAM20A, NDEL1, COTL1, PLEK, LSMEM1, ZNF644, LGALS1, GRB2, TMEM123, IER3, DDIT4, NFKBIA, GPR183, DIAPH2, IPMK, SETX, UBN1, SNAI1, CREB3L2, LCP1, EHD4, CHST2, CYP51A1, TFDP2, AVPI1, STK17A, MCL1, EDEM1, ADGRD1, SARAF, TAGLN, UNC119, IMPDH2, RNF149, ROCK1, ISLR, LCORL, GGTA1, TSPAN11, RASA3, REL, GMNN, LAPTM5, KMT5B, LFNG, PPM1D, IFIH1, ITPKC, RUFY3, CLIC2, PRICKLE1, PPM1K, MMP27, TCN2, ZNF24, MRGPRF, GNAS, CXCL6, SRGN, ZBTB35, CRLS1, BAZ1B, ARHGAP42, N4BP1, CHD4, SLIT3, PTPN2, ARHGAP30, SYNE2, CCDC93, DYRK2, FAM167B, KMT2E, ZC3HAV1, LAT2, MXD1, CFLAR, FGFR2, OSBPL11, RETREG1, HERC4, CDK14, B2M, RPS2, ITIH5, SDS, CDKN2AIP, BAIAP2, MSN, GNAQ, ZBTB16, SRPX, CD48, IL2RG, MBP, FAM107A, CCL23, CNOT6L, RPL6, ITM2B, KDM6B, C3, CCR1, SMTN, LYN, ACSL4, GPNMB, TLR2, UBASH3B, S100A12, ENHO, NR2F1, RASA2, BRAF, SORL1, RPS3A, CWC25, TNRC6B, JMY, PNP, CD53, PCDH19, AK1, FBXO33, NKTR, IWS1, TLR4, ZC3H12A, RPS27A, LGALSL, BFAR, TNRC6C, SDC1, ARHGAP12, APC, CSRNP1, TUT7, ANP32E, EFHD1, MEGF9, LRRK2, SP3, MED31, GGT5, ITGB5, ACBD4, ZNF292, SLC25A25, SHOX2, OSMR, RAB8B, SNX18, UBALD2, SAT1, NRIP1, PI4K2A, CHD6, DNAJA4, IL1RAP, SMAP2, DUSP6, FXYD6, LITAF, CHRAC1, BIRC3, TRIM44, IRF8, AHCTF1, RBM7, S1PR1, ARHGAP21, NFKB2, VIM, SFRP4, ADAM8, ATF5, POLM, AOX1, ABL2, ETV1, RESF1, CREM, RABGEF1, PEPD, RPS7, EN1, IL6R, ECM1, ARID2, CASP10, BTG1, MAP2K3, EEF1A1, ETS2, APOE, HEATR3, VPS37B, HMGB2, CHST7, RENBP, CXCL8, SLC41A1, EFNB1, PNRC1, CHST3, CEP83, SVEP1, PEAK1, SLC38A2, CDC42EP2, WEE1, RPS8, ZNF654, INPP1, NLRP3, PLAUR, SERTAD2, SH3BP5, RASGEF1B, RNF180, CTHRC1, POP7, PPARG, LDHA
